Gene lists read by software from the paper's tables and supplementary files (Rummagene). Names were converted to human gene symbols, whatever the organism studied; row order is not kept.

Genes (18): ITGA10, ITGA11, ITGA2, ITGA4, ITGA5, ITGA6, ITGAD, ITGAE, ITGAV, ITGAX, ITGB1, ITGB1BP1, ITGB1BP2, ITGB3BP, ITGB6, ITGB7, ITGB8, ITGBL1
Column: 41416_2018_189_MOESM11_ESM.xlsx-Sheet1-ITGA10
Caption: To dissect the mechanism underlying the promotive role of ANGPTL**3**  Supplementary table 3

Genes (11): ABI1, HGS, LONP1, MAPK1, MCM7, MYLK, NCOA3, PSMA3, PTK2, TCF7L1, WBP11
Column: 41416_2018_189_MOESM12_ESM.xlsx-ANGPTL3-Supplementary_Table_4_The_eleven_candidate_proteins_that_may_bind_to_ANGPTL3
Caption: in the sorafenib sensitivity of RCCs, we used a human proteome microarray composed of 20,2**4**  Supplementary table 4

Genes (12): ANGPTL3, GAPDH, HGS, LONP1, MAPK1, MCM7, MYLK, NCOA3, PSMA3, PTK2, TCF7L1, WBP11
Column: 41416_2018_189_MOESM16_ESM.xlsx-Sheet1-Supplementary_Table_8_Sequences_of_primers_used_for_qPCR_in_this_study
Caption: The human RCC cell lines (OS-RC-2, Caki-2, Caki-1, A49**8**)  Supplementary table 8

Paper: PMC6134083
